Paper: PMC7710059
Source: Rummagene, which extracts columns of genes from supplementary tables. Genes are given as human symbols even where the study used another organism, and not in the table's order.

Column: pone.0242318.s002.docx-0-Gene
Caption: levels which were analyzed using the 2-ΔΔCT method. The primer sequences are provided in **S2 Table**  Primer sequences used for quantitative real-time PCR of rat target genes.(DOCX)  Click here for additional data file
Genes (23): ACTB, ATP1A1, ATP1B1, CCL2, CD68, CXCL1, CXCR2, GAPDH, GPR84, ICAM1, IL10, IL13, IL33, IL6, MMP2, MMP9, NLRP3, PECAM1, SCNN1A, SCNN1G, SERPINE1, TIMP1, XBP1
